Source: Rummagene, which extracts columns of genes from supplementary tables. Genes are given as human symbols even where the study used another organism, and not in the table's order.

Genes (51): ABCG1 ACO2 ARHGAP28 ARL10 ATG7 BRD2 BUB3 CACNG2 CAMKK2 CNN3 COL5A2 CYCS DNAJB8 DOK3 EDN3 FBXL7 FYRD1 GAL GNAS ISY1 KCNK10 KLHL6 LETM1 MALL MAPRE1 MICU3 NARF NCAPH2 NTAQ1 OR4K5 OR5D14 PAEP PSMA2 QKI RAB6B RCAN2 RNASE1 RTL8C SLC30A6 SLC9A6 STRADA STXBP2 TBX5 THG1L TXNL4A UBE2H WDR45B ZIC3 ZMAT2 ZNF490 ZNF597
Column: joces-137-261575-TableS2.xlsx-let-7b-Name; joces-137-261575-TableS2.xlsx-Overlapping_proteins-60_Let-7b

Genes (30): ARL10 ATG7 C7orf33 CCNJL CCR3 CISD1 CLASRP ISY1 NARF NPRL2 QKI SERPINA10 SOCS5 SPATA2L SPHK1 SPRY1 SRP9 TIA1 TIMP3 TMEM185A TXNL4B UNC45A UXT WFDC11 YME1L1 ZIC3 ZNF18 ZNF490 ZNF496 ZNF597
Column: joces-137-261575-TableS2.xlsx-miR-21-Name; joces-137-261575-TableS2.xlsx-Overlapping_proteins-31_miR-21

Genes (39): ACP3 ARL10 BEND2 CCNK CNOT6 CRABP2 CSTF1 DCAF1 DNASE1L1 DOK3 DTNA DUOXA1 FLI1 FOLH1 FYRD1 HDHD2 ISY1 JAZF1 KAT5 KLHDC3 L1TD1 PBDC1 QKI RTL8C SELE SLC6A13 SPANXC TBX5 TKFC TMCO5A TMEM109 TRAPPC2L ZIC3 ZNF165 ZNF266 ZNF397 ZNF490 ZNF597 ZRANB1
Column: joces-137-261575-TableS2.xlsx-miR-130b-Name; joces-137-261575-TableS2.xlsx-Overlapping_proteins-40_miR-130b

Genes (8): ARL10 ATG7 ISY1 NARF QKI ZIC3 ZNF490 ZNF597
Column: joces-137-261575-TableS2.xlsx-Overlapping_proteins-9_Let-7b_and_miR-21

Genes (10): ARL10 DOK3 FYRD1 ISY1 QKI RTL8C TBX5 ZIC3 ZNF490 ZNF597
Column: joces-137-261575-TableS2.xlsx-Overlapping_proteins-10_Let-7b_and_miR-130b

Genes (6): ARL10 ISY1 QKI ZIC3 ZNF490 ZNF597
Column: joces-137-261575-TableS2.xlsx-Overlapping_proteins-6_miR-21_and_miR-130b; joces-137-261575-TableS2.xlsx-Overlapping_proteins-6_Let-7b_and_miR-21_and_miR-130b

Genes (39): ABCG1 ACO2 ARHGAP28 BRD2 BUB3 CACNG2 CAMKK2 CNN3 COL5A2 CYCS DNAJB8 EDN3 FBXL7 GAL GNAS KCNK10 KLHL6 LETM1 MALL MAPRE1 MICU3 NCAPH2 NTAQ1 OR4K5 OR5D14 PAEP PSMA2 RAB6B RCAN2 RNASE1 SLC30A6 SLC9A6 STRADA STXBP2 THG1L TXNL4A UBE2H WDR45B ZMAT2
Column: joces-137-261575-TableS2.xlsx-Overlapping_proteins-47_Let-7b_Unique

Genes (22): C7orf33 CCNJL CCR3 CISD1 CLASRP NPRL2 SERPINA10 SOCS5 SPATA2L SPHK1 SPRY1 SRP9 TIA1 TIMP3 TMEM185A TXNL4B UNC45A UXT WFDC11 YME1L1 ZNF18 ZNF496
Column: joces-137-261575-TableS2.xlsx-Overlapping_proteins-22_miR-21_Unique

Genes (29): ACP3 BEND2 CCNK CNOT6 CRABP2 CSTF1 DCAF1 DNASE1L1 DTNA DUOXA1 FLI1 FOLH1 HDHD2 JAZF1 KAT5 KLHDC3 L1TD1 PBDC1 SELE SLC6A13 SPANXC TKFC TMCO5A TMEM109 TRAPPC2L ZNF165 ZNF266 ZNF397 ZRANB1
Column: joces-137-261575-TableS2.xlsx-Overlapping_proteins-30_miR-130b_Unique

Paper: PMC11574364
